Paper: PMC6529392
Gene lists read by software from the paper's tables and supplementary files (Rummagene). Names were converted to human gene symbols, whatever the organism studied; row order is not kept.

Column: 262_2019_Article_2322.nxml--Unnamed_0
Caption: The MS**4**  MS4A1 gene expression correlates with genes involved in immune cell functionSpearmanCD27CD5CXCR3ADAM6DCANP1FCRL2CD19VPREB3FAM129CPAX5
Genes (5): NOS3 IL10 CD163 PTGS2 NOS2

Column: 262_2019_Article_2322.nxml--Immune_cell_marker
Caption: The MS**4**  MS4A1 gene expression correlates with genes involved in immune cell functionSpearmanCD27CD5CXCR3ADAM6DCANP1FCRL2CD19VPREB3FAM129CPAX5
Genes (7): CD19 CD80 PAX5 CD163 FOXP3 CD8A CD68

Column: 262_2019_Article_2322.nxml--Top_genes
Caption: The MS**4**  MS4A1 gene expression correlates with genes involved in immune cell functionSpearmanCD27CD5CXCR3ADAM6DCANP1FCRL2CD19VPREB3FAM129CPAX5
Genes (9): CD5 CD19 CXCR3 NIBAN3 DCANP1 VPREB3 PAX5 CD27 FCRL2
